Paper: PMC12360156
Source: Rummagene, which extracts columns of genes from supplementary tables. Genes are given as human symbols even where the study used another organism, and not in the table's order.

Column: jes-36-2-055.nxml-Table_7-Gene
Genes (5): G6PC1, ASS1, OTC, UMPS, ASL
